Source: Rummagene, which extracts columns of genes from supplementary tables. Genes are given as human symbols even where the study used another organism, and not in the table's order.

Genes (6): IL1B, IL10, IL5, IL2, IL6, IL4
Column: pone.0132366.s004.docx-0-Unnamed_0
Caption: 2A–2C and 2 months (S1 Table) as well as the tonic-clonic 3.5 months phase (**S2 Table**)  Quantifications of the cytokine expression in cortex, hippocampus, and sub-cortex in 3.5-months old Syn2-/- mice by multiplex ELISA.Data are presented as pg/mg protein (mean ± SEM), n = 3–5 WT and 3–6 Syn2-/-. Ctx = cortex, HPC = hippocampus, SC = sub-cortex. “n.d.” represents that the values are below the detection limit of the assay.(DOCX)  Click here for additional data file

Genes (5): IL4, IL10, IL6, IL2, IL5
Column: pone.0132366.s003.docx-0-Unnamed_0
Caption: and TNF-α in the cortex of 1 month (Fig 2A) but not 2 months (**S1 Table**)  Quantifications of the cytokine expression in cortex, hippocampus, and sub-cortex in 2-months old Syn2-/- mice by multiplex ELISA.Data are presented as pg/mg protein (mean ± SEM), n = 3–5 WT and 3–6 Syn2-/-. Ctx = cortex, HPC = hippocampus, SC = sub-cortex. “n.d.” represents that the values are below the detection limit of the assay.(DOCX)  Click here for additional data file

Paper: PMC4503715
